Source: Rummagene, which extracts columns of genes from supplementary tables. Genes are given as human symbols even where the study used another organism, and not in the table's order.

Genes (476): BMP4 ZNF202 EGR2 BOLA1 MEX3D CLCN6 TLR7 SLC16A2 BAG4 GPR19 CBX1 PERP ERAP1 ELMO2 CTNNB1 EMG1 SLC6A13 PSMB9 CCL13 DICER1 SMC1A ITM2A LEMD3 CERT1 APPL1 MAML1 XDH SPOCK3 AADAC SGPL1 DHX35 ZBTB16 BTNL8 RALGDS MOSPD3 NECAP2 GIP PPP3CA PCGF2 HMGN2 SEC24A FGFR2 CCL1 C1orf174 CES2 HIVEP3 MPHOSPH6 AGL FBXO11 CCDC121 CCDC47 H2AC14 IL24 PTGER4 SMAD9 BTNL3 U2AF2 OSBPL1A SCP2 XPO7 TFB2M EIF1 PHF2 BLCAP SLC48A1 CAMP IL1R1 IL15 MAP3K3 PSMA7 PFDN4 ZNF549 FOXO3 UBA1 ACTN3 CPSF6 RNF111 ENPP4 ZEB2 SERPINF1 RABEPK TAOK2 AKT1 BUD31 MYL10 SERPINI1 LSM5 JUNB CA7 UBE2E1 MYB CRYGC CACNG3 DUS4L ZFP36L1 CCL18 UBE2J1 UFM1 SWAP70 PLEK LONRF3 GRPR ANKRD40 EIF2B3 RBCK1 ING3 CENPN YY1 PLG SLC7A5 TLR3 TICAM1 DNAJB14 TSC22D2 TNF ZNF155 ADO OR2S2 MLXIPL BBX NFKBIB SPATA7 PPARGC1A TGFA ITGAL CCDC22 ARMC6 CEBPA CDC73 WWC3 POFUT1 CLCN4 SLC25A14 RGS14 MPZ RNF24 ASTE1 ACACB ELK3 RARG MLF1 GPRC5D NFKBIA CLDN17 MLH3 CARD8 SLC28A2 DHX29 QTRT1 NOP16 STC1 S100P CFHR2 PGRMC2 HEG1 TASP1 ATP1B1 ZNF85 INPP5E POMGNT1 NDUFB8 RCC1 CFTR TAS2R9 PTGER2 DDIT3 GBP1 ASRGL1 RGS4 SNX4 ZNF222 IL1R2 KLK1 CNIH4 WWP1 NUP160 MAP3K14 RAB20 ICA1 DNAJC4 SET RFC5 FBXL14 HAS2 DTNA HCRTR2 NDUFB3 EPS15L1 UBE3C APC CTDSP1 ESF1 CD1B RPL27A TTC23 IGF1R ADAM11 FOXO4 MYLIP FOXB1 RAB33B EPCIP TM2D1 BCL10 IRS4 ZNF528 CASP7 SLC1A4 IPO9 TEX11 CEP76 HIRA POLR2D ZNF440 CCDC134 EDA MARCKS DUSP7 ISOC1 DENND1B ZNF79 GPR15 TWF1 ZNF652 CEL UIMC1 CD2BP2 INTS8 SP3 MEP1A ASXL2 RPAP3 ZIC1 PFKM SOX15 POLR1C CD24 BCAT2 RAP2A TRPV2 CXCL13 EFEMP2 RAP2C MAP1S KRIT1 R3HDM2 PIM1 STK10 BEST2 FLNC MED1 DCTN3 GCHFR ANP32E ANXA4 CBR3 PMFBP1 LRRC40 TRIM44 DYNC1I1 ADRB2 ABHD2 PCNT GMEB1 CCL23 CDH2 DHRS9 CREB3L2 SPR ST3GAL1 LCN2 ZKSCAN3 SMPD2 PIK3R3 GNMT PACSIN2 TOB1 HTR3A SEC61G AFF1 HAX1 DR1 KLHL12 EPS8 MYOF SEMA6A SEC22B PTPRR COCH TRIM28 ART1 CCNB1IP1 FUT7 REPIN1 SAE1 ABCG1 EGLN1 PMAIP1 LHPP RECK MYO9A TBCA HLA-DQA1 LTF NUDT2 TUBA1A SP2 HOXB13 METAP1 TFAM ELANE ANGPT1 APH1A EPM2A GOLPH3 MAPK10 PKNOX1 IDS SOX4 MBD4 ACTN2 TMEM38B YTHDF2 ARHGAP22 ADAM17 CRISP3 ZNF175 SLC16A4 AP2A2 UPK1A HIVEP1 BCS1L PHACTR2 KCNN3 RHBDF2 CADM1 UBA3 A4GNT COQ6 CDC42EP3 RRP1B PTPN1 RUFY2 FXYD2 UBE2L3 RPL3L LASP1 CTPS2 TPPP CCT8L2 VSIG4 SRRM1 ZFP36 MARK2 PANK3 PTPN6 ELAC1 TBC1D10B RLN2 TUBGCP3 KCNJ2 ZFAND5 PDE8A FST ACAP2 BCL7B COQ7 DNAJB6 NFYA EIF5B TAF6L PDSS1 SKIC3 CCNG2 TNNC2 SIGLEC15 LRRC23 MGAT2 OR10H1 PDLIM5 TSPYL4 FLT3 LPA IL17RA NF2 PACC1 TNFRSF21 RC3H2 RUVBL2 TSPYL1 PRDM14 UBQLN3 LAIR1 CDX2 CENPF SRD5A1 HDHD3 NCKAP1L MSN SLC75A1 ST6GALNAC4 WDR5B NIP7 NCOA2 SRP19 NUCKS1 VPS37C MYOM1 MRPS18C TAF7 PDZD8 CSF2 LMTK2 KCNC1 RWDD3 GINS3 CALCA RNF113A MAFG EIF5A TRHR HIPK1 XPOT ABL2 OR3A3 CENPO HLX CD320 GALNT7 CDH16 CEBPZ MOGS FDX1 CEACAM8 CTBP1 ZMYND8 UBE2G2 SLC39A8 LIPE NEK4 MFHAS1 ALAS1 DGCR2 PRKCZ PIAS2 BCL6 MLYCD SLC10A1 SCD5 PTPRC ABR RGS3 CLINT1 SPSB1 PNRC1 DGKD SLK TNFAIP8 CHERP PPP1R8 CAMKK2 ADORA3 DNPEP ZFPL1 SPCS3 ATN1 TSC22D3 HSPB6 C1QBP SYNJ1 UBQLN2 RFK HSPB1 NVL CREBBP FNDC3B
Column: DataSheet1.CSV--Unnamed_0
Caption: Click here for additional data file

Genes (34): ELK3 ACACB SLC39A8 IGF1R PPP1R8 CRYGC POLR2D BUD31 CD320 BCAT2 RBCK1 EIF2B3 TLR7 KCNJ2 TAOK2 RPAP3 ADORA3 KCNC1 CCL13 RPL27A CPSF6 MYO9A EDA WWP1 PRDM14 XDH CES2 PCNT SP2 MLYCD ZFP36 C1QBP SLC7A5 LRRC40
Column: DataSheet3.CSV--x
Caption: Click here for additional data file

Paper: PMC10352088
